Gene lists read by software from the paper's tables and supplementary files (Rummagene). Names were converted to human gene symbols, whatever the organism studied; row order is not kept.

Genes (8): WNT5B, CDC25C, IL17A, MCM5, CDC20, NANOG, CCNB2, GRB14
Column: pone.0229521.s001.doc-0-Primer
Caption: Expression Assays, Applied Biosystems, Thermo Fisher. The sequence of primers used are shown in **S1 Table**  RNA primers.(DOC)  Click here for additional data file

Genes (21): RNASE4, COL4A4, FRZB, MTUS2, DAPL1, NID2, COCH, GRB14, NTS, ARHGAP25, DPT, RGS5, ITGB1BP2, MGST1, PRSS12, SPARCL1, ANO4, RIOK1, NPY, HOXA11, COL13A1
Column: pone.0229521.s003.doc-0-Gene_Symbol
Caption: three experimental groups. Selected top up- and down-regulated genes are detailed in Tables 2–4. **S3**  Differentially upregulated genes and downregulated genes in L-MSCs isolated from SB vs. Fetal (fold change ≥1.5, P<0.05).(DOC)  Click here for additional data file

Genes (191): DTYMK, E2F1, CEP55, ASPM, PRIM1, GRB14, NDC1, FAM111A, TCF19, F3, OIP5, GINS4, UBE2C, HOXC8, FBXO5, POSTN, MGP, FBXO32, MCM3, SLC31A1, GPR19, KRT8, MCM10, NUSAP1, CDKN2C, NFIB, CENPS, MYBL2, KRT16, NAGLU, DSN1, CDCA5, TK1, PSMC3IP, SYNPO2, DIAPH3, LRR1, RGS5, PBLD, MKI67, PID1, CA9, NCAPD2, KRT19, SKA1, UBE2T, IBSP, SMC2, ADAMTS1, WNT5B, RFC5, POLE, TOP2A, PBK, TBX3, KRT17, NEK2, LPL, MTBP, RAD51, BCHE, TPX2, MUTYH, ECM2, SPDL1, HOXA11, FOXF1, CHAF1B, STIL, GABBR1, NTS, SHCBP1, CGNL1, TF, CDC20, NCAPG2, BUB1, KNTC1, LGALS3, KRT14, SGO1, KIF15, CDKN2B, MELK, TMEFF2, WDHD1, MCM5, CENPP, H1-1, BLM, MGST1, MAD2L1, ADAMTS8, CENPT, CYTIP, CYP1A1, CCNB1, INCENP, NCAPG, HTR2B, RAD54L, NUP62CL, RNASE4, MFGE8, RRM2, MYOZ2, CD200, CCNB2, KRT4, LMNB1, FOXM1, TTK, ANLN, DAPL1, POLA2, PLK4, ACYP1, IGFBP4, GTSE1, CSRP2, KIF23, AURKA, HASPIN, NEBL, COL5A3, GMNN, PIK3IP1, IL17B, PRSS12, RRM2B, ATP6V0D2, MCM7, MCM4, AURKB, LIG1, PDGFRA, NDC80, HIPK1, CKAP2L, CDC6, DPEP2, TIAM1, KIFC1, GINS1, NCAPH, BCAT1, NEIL3, REEP4, SVEP1, BRCA1, PSAT1, ESPL1, PFAS, CDK1, ITGB1BP2, COL13A1, CPXM1, AVP, DCTPP1, CCDC77, DTL, IL16, MCM6, ANO4, FANCM, KRT84, ACKR3, EZH2, POMC, FAP, CDCA2, FIGNL1, CDCA8, PRR11, TGFB3, PKP2, POLE2, ADA, PMF1, NEURL1, CDC25B, NSUN3, EFEMP1, KIF11, ABCC4, H2AZ1, NOX4, CDC25C, TRAIP, CENPN, RAD51AP1
Column: pone.0229521.s004.doc-0-Gene_Symbol
Caption: Differentially upregulated genes and downregulated genes in L-MSCs isolated from MV vs. Fetal (fold change ≥1.5, P<0.05).(DOC)  Click here for additional data file

Paper: PMC7064315
